Paper: PMC11497725
Gene lists read by software from the paper's tables and supplementary files (Rummagene). Names were converted to human gene symbols, whatever the organism studied; row order is not kept.

Column: ALZ-20-6070-s002.pdf-2-Unnamed_1
Genes (12): AVPR1A, FAM163A, FGF9, KIAA1217, KIT, LATS2, MTMR7, NUP58, PLIN2, RALGPS2, SLC24A2, XPOT
